Paper: PMC10949467
Source: Rummagene, which extracts columns of genes from supplementary tables. Genes are given as human symbols even where the study used another organism, and not in the table's order.

Column: jvi.02006-23-s0001.xlsx-Sheet1-Unnamed_2
Genes (88): HUWE1, CACNA1F, CLTC, SYT1, AP3B1, ENG, RASA1, STXBP3, CDKN2A, AP1S1, CLTB, CACNA1G, CACNA1A, COPB2, STX11, COPA, CACNA1S, AP1B1, CAV3, STX10, LMAN1, STX7, COPB1, VAPB, AP4B1, CACNA1I, SEC23A, AP3S2, EHD1, VAMP8, STX6, SNAP23, STX8, CAV2, AP2M1, VAMP2, AP2A2, AP2S1, VAMP7, CLTA, AP4M1, STXBP2, AP3S1, VAMP3, LYST, AP3B2, PREB, STX4, CACNA1H, DNM1, DNM2, CAV1, VAMP1, CACNA1E, VAMP4, CACNA1D, SYT5, AP1G1, STX3, CACNA1B, STX1A, GBF1, SNAP29, SNAP25, IQSEC1, ITGA3, STXBP1, HSPA8, AP1M1, PLIN3, AP1M2, AP2A1, STX5, SYT7, SEC24B, AP2B1, AP1S2, SYT4, AP1G2, RAB3A, STX2, ARF1, CACNA1C, STX16, AP3D1, RGS6, ARHGAP32, HPS1
